Gene lists read by software from the paper's tables and supplementary files (Rummagene). Names were converted to human gene symbols, whatever the organism studied; row order is not kept.

Genes (1741): AADACL3, AADAT, AARS1, AATF, ABCB4, ABCC4, ABCE1, ABCF1, ABHD12B, ABHD16A, ABHD17C, ABI2, ABTB3, ACAP3, ACE2, ACKR1, ACKR3, ACOT11, ACOT12, ACOT7, ACOX1, ACP3, ACSL3, ACSL4, ACTA1, ACTC1, ACTG1, ACTN4, ACTR2, ACTR3, ACVR1, ADA, ADA2, ADAM10, ADAM17, ADAM23, ADAM8, ADAMTS10, ADAMTS18, ADAMTS6, ADAMTS7, ADAMTSL3, ADCY5, ADGRB3, ADGRE2, ADGRL3, ADPRH, ADSS2, AEBP2, AFAP1, AGAP3, AGAP9, AGBL4, AGBL5, AGMAT, AGPAT4, AHI1, AHNAK2, AK3, AKR1C1, AKT3, ALAS1, ALCAM, ALDH1A2, ALDH1A3, ALDH1L1, ALDH6A1, ALDH7A1, ALDOA, ALG10B, ALOX15, ALPK2, AMDHD1, AMIGO1, AMIGO2, AMPD2, ANGEL2, ANKRD13A, ANKRD20A1, ANKRD27, ANKRD50, ANKRD9, ANKS1A, ANKS3, ANXA2, AOX1, AP2S1, AP3S2, APEX2, APLP1, APOBEC3B, APOBEC3C, APOBEC3F, APOBEC3G, APOL2, APOOL, APPL1, AQP5, ARAP3, ARFGEF3, ARHGAP17, ARHGAP32, ARHGAP44, ARHGAP8, ARHGDIG, ARHGEF26, ARHGEF35, ARHGEF39, ARHGEF5, ARID3A, ARID5A, ARL10, ARL13B, ARL15, ARL6IP5, ARRDC3, ARRDC4, ARSB, ARSJ, ARSL, ASTL, ATAD3C, ATG4A, ATG5, ATG9A, ATG9B, ATP10B, ATP10D, ATP13A2, ATP13A3, ATP5PB, ATP6AP1, ATP6V0E2, ATP6V1F, ATP8B3, ATRX, ATXN7L1, AURKC, AZIN1, B3GAT3, B4GALNT3, B4GALT1, BAD, BAG2, BAG6, BAX, BCAS4, BCL11A, BCL2L2, BCLAF1, BCORL1, BCS1L, BDH1, BEAN1, BET1L, BEX2, BICD2, BIRC5, BKGD, BLCAP, BMP7, BNIP3L, BOK, BRD7, BRD9, BRWD1, BSPRY, BTAF1, BTBD1, BTF3L4, BTG2, BTN2A2, BUB3, C12orf57, C12orf76, C14orf39, C14orf93, C16orf54, C18orf21, C1QTNF1, C1QTNF4, C1orf174, C2CD2, C2orf81, C3orf38, C4orf51, C5, CA11, CA8, CABIN1, CABLES1, CACNA1F, CACNG8, CAD, CADM1, CADPS, CALB2, CALML4, CAMK1D, CAMK2N1, CAMKK1, CAMKMT, CAMLG, CAMTA2, CAPN12, CAPN3, CAPS, CAPS2, CAPZA1, CARD11, CARHSP1, CASKIN1, CASP10, CASP2, CASP3, CASP4, CASP7, CASZ1, CBFA2T3, CBLC, CBR3, CBX7, CC2D1B, CCBE1, CCDC125, CCDC126, CCDC138, CCDC157, CCDC169-SOHLH2, CCDC170, CCDC171, CCDC174, CCDC28A, CCDC43, CCDC47, CCDC50, CCDC61, CCDC62, CCDC80, CCDC88B, CCDC90B, CCDC91, CCL2, CCN6, CCNB2, CCND1, CCNK, CCNL1, CCR4, CD14, CD151, CD22, CD40, CD74, CD79B, CDC14A, CDC25B, CDC42BPG, CDC42EP4, CDC42EP5, CDC45, CDC50A, CDCA7, CDCP1, CDH11, CDH24, CDH3, CDIN1, CDKN1C, CDX2, CDYL, CEACAM1, CEBPA, CEBPB, CEBPZ, CELF2, CENPK, CEP120, CEP128, CEP152, CEP83, CERS4, CETN3, CFAP410, CFLAR, CGB7, CGGBP1, CHAC2, CHAF1A, CHAF1B, CHCHD2, CHMP2B, CHMP6, CHORDC1, CHRM2, CHRNA5, CHST13, CHST15, CHTF8, CIB1, CIRSR, CIT, CITED4, CKB, CKLF, CKMT2, CLCN4, CLDN10, CLDN12, CLDN3, CLDN5, CLEC4A, CLEC7A, CLK1, CLN5, CLU, CMBL, CMSS1, CMTM3, CNIH4, CNN1, CNNM4, CNTNAP1, CNTNAP3, CNTNAP3B, CNTRL, COG5, COG6, COL10A1, COL11A1, COL14A1, COL2A1, COL4A5, COL5A1, COL9A3, COLEC11, COLEC12, COLQ, COMMD2, COMTD1, COPA, COPE, COPRS, COPS8, CORO2A, COTL1, COX18, COX20, COX7B, COX8C, CPA2, CPA5, CPAMD8, CPED1, CPNE3, CREB1, CREBBP, CRELD1, CREM, CRIP1, CRISPLD2, CROCC, CRTAP, CRYGN, CRYGS, CRYL1, CSPP1, CSRNP1, CSRP1, CSTA, CSTF1, CTDSPL, CTNND1, CTU1, CWC22, CXXC4, CYB5R3, CYBA, CYLD, CYP20A1, CYP27B1, CYP3A5, CYP4V2, CYSTM1, CYYR1, DAAM1, DAG1, DAPK1, DBH, DBN1, DBP, DCAF11, DCAF4, DCAF4L1, DCHS1, DCLRE1B, DCP1A, DCP2, DCT, DCUN1D5, DDIT4, DDRGK1, DDX18, DDX59, DEDD2, DENND2A, DENND4A, DENND6A, DERL1, DGKA, DGKK, DHRS7B, DHTKD1, DHX30, DIDO1, DIS3L, DLG2, DLGAP2, DLK1, DLL3, DMBX1, DMC1, DMXL2, DNAAF1, DNAAF19, DNAAF2, DNAAF9, DNAJA1, DNAJB6, DNAJC14, DOCK9, DPF1, DPF2, DPP3, DPP9, DRC4, DRC8, DSC2, DSCC1, DTWD1, DTX3L, DTYMK, DUSP11, DUSP23, DVL1, DVL2, DYNC1I1, DYRK2, DZIP1, ECD, ECSIT, EDA2R, EDC3, EDNRA, EEF1A2, EEF1D, EEIG2, EFHB, EFHD2, EFNA5, EGF, EGFL7, EHD2, EIF1, EIF2AK4, EIF2S3, EIF3M, EIF4A2, EIF4EBP1, EIF4G2, EIF5B, ELAC1, ELAC2, ELAPOR2, ELF3, ELFN2, ELMO3, ELOC, ELOVL6, EMC1, EMC2, EMILIN3, EML1, EML2, ENC1, ENDOG, ENDOV, ENHO, EPB41L3, EPB41L4B, EPC2, EPDR1, EPHB4, EPM2AIP1, EPOP, EPS8L1, ERAL1, ERAP2, ERC1, ERICH1, ERLIN2, ERP27, ESRRA, ESS2, ESYT1, ETFA, ETV3L, ETV4, EXOC6, EXOC7, EXTL2, EYA2, F2RL1, F8A3, FAAH, FAIM2, FAM110A, FAM111A, FAM117A, FAM120AOS, FAM131B, FAM151A, FAM156A, FAM168B, FAM20A, FAM217A, FAM227B, FAM234A, FAM53B, FANCE, FAT2, FAXDC2, FBH1, FBLIM1, FBXL19, FBXL7, FBXO32, FBXW8, FCGBP, FCGRT, FCHSD1, FCN3, FDXR, FERMT2, FGF1, FGF4, FGFR3, FHL2, FIBIN, FIRRM, FKBP1A, FKBP4, FLYWCH2, FMNL1, FMO1, FN1, FNDC3A, FNDC3B, FNTA, FNTB, FOXA1, FOXD1, FOXG1, FOXO1, FRA10AC1, FRMPD3, FRYL, FSD1, FSIP2, FUNDC2, FUT4, FYRD1, FZD7, GABRP, GALNT15, GALNT6, GALNT9, GAPDH, GAPT, GAS1, GAS2, GAS2L1, GATAD1, GATM, GBGT1, GCC2, GCNT1, GCNT2, GDF15, GDF3, GDPD3, GEM, GEMIN5, GFM1, GFPT2, GGA2, GGCX, GGH, GIGYF2, GIMAP4, GJB1, GJB2, GLB1L2, GLDC, GLIPR1, GLP1R, GLYATL1, GMDS, GMIP, GNE, GNG10, GNG12, GNG4, GNL2, GNPDA1, GOLGA6L4, GOLGA8B, GOLGB1, GOLIM4, GOLPH3L, GOSR1, GPATCH3, GPATCH8, GPC1, GPC4, GPC5, GPHRA, GPR108, GPR160, GPR26, GPR50, GPR63, GPRC5B, GPRIN1, GPX8, GRAMD2A, GRIP1, GRIP2, GRIPAP1, GRK2, GRM7, GRPR, GRSF1, GSDMC, GSDME, GSTA4, GSTK1, GSTM2, GSTM4, GTF2F1, GTF2H1, GTF2IRD2B, GTF3C3, GTF3C4, GTPBP10, GUCA1B, GYS2, H2AC25, H2AX, H4C9, HACE1, HCN2, HDAC10, HDAC7, HDX, HECTD2, HECTD3, HEMK1, HEPH, HERC3, HERC6, HERPUD1, HGSNAT, HIC2, HINT3, HK1, HLA-B, HM13, HMCN2, HMG20A, HMGA1, HMGA2, HMGB1, HMGN1, HNMT, HNRNPC, HOXA3, HOXA9, HOXB4, HOXB5, HOXB6, HOXB7, HOXB8, HOXB9, HOXC10, HOXD4, HPRT1, HRAS, HRH2, HRK, HS1BP3, HS3ST3A1, HS6ST2, HSD11B1L, HSD3B7, HSPA1B, HSPA2, HSPB8, HTR1A, HTR1D, HTR2C, HTR3C, HYCC2, HYOU1, IAH1, ID1, IDUA, IER3, IFIH1, IFITM1, IFITM2, IGDCC3, IGFBP3, IGSF1, IK, IKBIP, IKBKB, IKZF5, IL13RA1, IL17RD, IL32, IL4I1, ILDR1, ILDR2, ILRUN, IMP4, INA, INKA2, INO80D, INSR, INTS13, INTS6L, IPMK, IRAK1, IRF1, IRF2, IRGQ, IRS1, IRX1, IRX2, ISL1, ITGA5, ITGAD, ITGAV, ITGB2, ITGB5, ITGB6, ITSN2, IZUMO2, JAKMIP3, JMY, JUN, KANK1, KATNAL2, KAZN, KCNA5, KCNG1, KCNJ13, KCNJ15, KCNK15, KCNMA1, KCNMB1, KCNN1, KCNN4, KCTD10, KCTD12, KCTD16, KCTD17, KHDC4, KIAA1143, KIAA1217, KIAA1549L, KIF12, KIF13B, KIF14, KIF18B, KIF21A, KIZ, KLC1, KLF14, KLF6, KLHL20, KLHL21, KLHL26, KLHL35, KLK10, KLK4, KLK7, KLRG2, KRT15, KRT19, KSR1, KTN1, KXD1, L1TD1, L3MBTL4, LAP3, LARP1, LASP1, LCTL, LDB1, LDLR, LDLRAP1, LGALS3BP, LGALS4, LGALS8, LGI2, LHX4, LILRB3, LIMA1, LIMD2, LIN28B, LIN54, LIX1, LMBRD1, LMO2, LMO7, LONP1, LOXL2, LPAR3, LPGAT1, LRCH2, LRP11, LRRC2, LRRC37B, LRRC4, LRRC70, LRRCC1, LRRN1, LRRN4, LRRTM4, LSG1, LSMEM1, LUC7L2, LURAP1, LUZP2, LYPD3, LYPLAL1, LYRM1, M6PR, MAGEH1, MAK16, MAMDC2, MAN2B1, MANF, MAP1LC3B, MAP2K4, MAP3K3, MAP4K2, MAP4K3, MAP4K5, MAP9, MAPK6, MAPK8, MAPK8IP1, MAPKBP1, MARCKSL1, MAX, MBD2, MBNL3, MBOAT1, MBP, MCFD2, MCM2, MCM4, MCOLN2, MCTS1, MCTS2, MDM2, MED18, MED20, MED29, MEF2A, MEGF9, MEIG1, MEST, METTL15, METTL21A, METTL9, MEX3C, MFGE8, MGAT4A, MGMT, MID2, MINDY2, MINDY3, MINK1, MIOX, MKNK2, MKS1, MLIP, MLLT3, MMAA, MMP10, MMP15, MMP17, MNS1, MOB3B, MOB3C, MORF4L2, MOV10, MPHOSPH9, MPP1, MPPED1, MPRIP, MPZL1, MRFAP1, MROH8, MRPL16, MRPL21, MRPL24, MRPL28, MRPS2, MSI2, MSMO1, MSRB3, MT1X, MTA3, MTCL1, MTHFD2, MTM1, MTMR1, MTMR7, MTPN, MTSS1, MTX2, MUC12, MUC3A, MVD, MXD1, MXI1, MXRA8, MYBL1, MYCL, MYCN, MYCT1, MYH14, MYO15B, MYO19, MYO1H, MYO7A, MYOM2, MYZAP, MZT2B, NACC2, NADK, NAGK, NAGS, NAP1L2, NARS1, NBAS, NBEAL2, NBPF12, NBPF15, NBPF8, NCBP3, NCEH1, NCK1, NCOA3, NDC80, NDN, NDP, NDST1, NDUFA1, NDUFAF2, NDUFB6, NDUFS7, NDUFV1, NDUFV3, NECAB1, NEK8, NES, NEUROG3, NF1, NFE2, NFKBIA, NFKBIE, NFKBIZ, NHS, NIBAN3, NIPAL2, NISCH, NKAIN1, NKD2, NKPD1, NLGN4X, NLK, NLN, NOA1, NOL3, NOL4L, NOL6, NOP58, NOS2, NPAS4, NPC1L1, NPIPA7, NPIPB3, NPM1, NPRL2, NR3C1, NT5E, NUCKS1, NUDT18, NUDT8, NUMA1, NUPR1, NXF1, NXPH4, NXT2, NYNRIN, OAF, OFD1, OGG1, OLFML2B, OLIG3, OMA1, OPALIN, OPN1SW, ORC3, ORMDL1, ORMDL2, OSBPL3, OTUD4, OTUD7A, OTX1, OVOL1, OXA1L, OXTR, PABPC4, PADI2, PAFAH1B2, PALM2AKAP2, PAM, PANO1, PANX1, PANX2, PAPOLA, PARPBP, PATE1, PAXIP1, PBX2, PBXIP1, PCBP4, PCDH1, PCDHA12, PCDHA3, PCDHB1, PCDHB10, PCDHB11, PCDHB13, PCDHGB4, PCDHGC3, PCDHGC4, PCF11, PCMTD1, PCP4, PCSK5, PCTP, PCYT1B, PDCD2L, PDCL, PDE4D, PDE6B, PDE9A, PDGFC, PDGFRA, PDHB, PDIA2, PDIA3, PDIA4, PDIA6, PDLIM2, PDPN, PDXDC1, PDZD7, PENK, PER1, PET117, PEX10, PEX19, PEX6, PFDN1, PGAM5, PGBD1, PGCKA1, PGM5, PGS1, PHLDB3, PHTF1, PIAS3, PIEZO1, PIGA, PIGM, PIGT, PIGX, PIH1D1, PIK3R1, PIM2, PINK1, PIP4K2A, PISD, PITPNC1, PITX1, PJA1, PKIA, PKP3, PLA2G1B, PLAGL2, PLBD1, PLCB1, PLCD1, PLD5, PLD6, PLEKHA7, PLEKHD1, PLEKHG4B, PLK2, PLOD3, PLPP7, PLXDC2, PLXNB3, PMEPA1, PNPLA2, PNRC2, POGZ, POLE, POLM, POLR1F, POLR2B, POLR2G, POLR2J, POLR2L, POPDC2, PORCN, POU2AF3, POU2F2, POU2F3, PP2D1, PPIC, PPIL3, PPM1A, PPM1F, PPP1R13L, PPP1R14B, PPP1R3C, PPP2CB, PPP4R1, PPP6C, PPT2, PPTC7, PRDM5, PRDX3, PRDX4, PRELP, PRKCA, PRNP, PROSER1, PROX1, PRPF19, PRPF31, PRPF4, PRPS1, PRPSAP2, PRR15, PRR3, PRR5-ARHGAP8, PRRG3, PRRG4, PRSS51, PSD2, PSMD10, PSMD3, PSORS1C2, PSTPIP2, PTCD3, PTCHD4, PTDSS2, PTER, PTGES, PTGR3, PTGS1, PTHLH, PTP4A1, PTPN1, PTPRA, PTS, PUM1, PUM2, PVRIG, PYCR3, QNG1, QSER1, RAB11FIP4, RAB18, RAB20, RAB25, RAB29, RAB38, RAB9A, RABEPK, RAC2, RAD21, RAD23B, RAF1, RALB, RALBP1, RAP2C, RAPGEF5, RAPH1, RASGEF1A, RASGRP1, RASL11A, RBIS, RBL2, RBM11, RBM47, RBMS1, RC3H1, RCN3, RDX, REEP4, REG1A, REXO4, RFK, RFPL2, RGMA, RGPD2, RGS16, RGS20, RGS22, RHBDL1, RHCE, RHEBL1, RHO, RHOBTB3, RHOT2, RHOU, RILPL2, RIOK3, RIPOR3, RIPPLY3, RIT1, RNASEH2C, RND2, RND3, RNF10, RNF181, RNF212, RNF216, RNF217, RNF38, RNF4, RPE, RPF1, RPL10, RPL10A, RPL18, RPL18A, RPL36A, RPL39, RPN2, RPRD1B, RPRD2, RPRM, RPS10, RPS18, RPS23, RPS25, RPS29, RPS4X, RPS5, RPS6KA3, RPS6KA4, RPSA2, RRAS, RRAS2, RRP36, RSL1D1, RSL24D1, RSPO3, RSPRY1, RTF1, RTKN, RTL9, RTN4R, RUNX1T1, RWDD2B, RWDD3, RXRG, RYR3, S100A16, S100A6, SAE1, SALL4, SAP130, SAP25, SAXO4, SBF2, SCAP, SCARF1, SCD5, SCUBE3, SCYL1, SDC1, SDCBP2, SDF2L1, SDR42E2, SEC11A, SEC16B, SEC24B, SEC24D, SEC31B, SEC61A1, SELENOF, SELENOH, SELENOM, SELENOP, SEMA4F, SEMA7A, SERF2, SERINC5, SERP2, SERPINA1, SERPINE1, SESN1, SETD2, SF3A1, SFMBT1, SFMBT2, SFXN2, SGCE, SGPP1, SGTA, SH3BP5, SH3GL1, SH3GL3, SHC3, SHC4, SIK2, SIMC1, SIPA1L1, SIX1, SKIL, SLC12A2, SLC13A3, SLC13A4, SLC16A1, SLC16A2, SLC16A8, SLC16A9, SLC19A2, SLC1A3, SLC1A5, SLC24A3, SLC25A12, SLC25A21, SLC25A23, SLC25A27, SLC25A29, SLC25A42, SLC25A43, SLC25A6, SLC27A5, SLC2A13, SLC30A1, SLC30A2, SLC30A3, SLC35A1, SLC35C1, SLC35D4, SLC35E4, SLC35F5, SLC35G1, SLC37A3, SLC38A4, SLC3A2, SLC44A1, SLC44A2, SLC46A1, SLC4A10, SLC4A8, SLC52A3, SLC6A13, SLC7A1, SLC7A11, SLC7A8, SLC9A8, SLC9C2, SLFN13, SLITRK6, SMAD1, SMARCA1, SMARCC2, SMARCD1, SMC1A, SMG6, SMN2, SMOC2, SNAI3, SNAPC5, SNCAIP, SNX12, SNX30, SNX33, SNX8, SOAT1, SOCS2, SOD3, SORCS1, SOS2, SOWAHD, SOX10, SP1, SP6, SPAG17, SPART, SPATA13, SPATA18, SPATA46, SPATS2L, SPECC1L, SPEG, SPINT2, SPOCK1, SPRY1, SPRY3, SPTBN1, SPTBN2, SPTBN5, SQSTM1, SREK1, SRP68, SRSF1, SRSF6, SSC5D, SSU72, SSX5, ST8SIA5, STAM2, STAMBPL1, STC2, STEAP3, STIL, STIM2, STK17B, STK39, STN1, STRA6, STRADA, STS, STX16, STX17, STX6, STXBP1, STYX, SUCO, SULT1A1, SUOX, SUPT5H, SUSD4, SYCP2, SYCP2L, SYDE1, SYNGR1, SYT11, SYT17, TAB2, TAB3, TAF3, TAF4B, TAGLN, TAPBPL, TARS3, TBC1D15, TBC1D17, TBC1D19, TBC1D4, TBCD, TBP, TBX2, TBX22, TC2N, TCEAL2, TCF4, TCHP, TCTN1, TDRD7, TDRKH, TEAD1, TES, TFPT, TGFB1I1, TGFB3, THAP2, THAP7, THEMIS2, THNSL2, THRB, THTPA, THY1, TIGD3, TIMM10, TIMM13, TIMM23, TIMM23B, TIMM8A, TINAGL1, TIPE3, TLCD4, TLK2, TLN2, TLR3, TLR6, TM2D3, TMC1, TMC7, TMED3, TMED7-TICAM2, TMEM101, TMEM123, TMEM130, TMEM132A, TMEM135, TMEM14B, TMEM150A, TMEM165, TMEM187, TMEM200A, TMEM219, TMEM256, TMEM41B, TMEM42, TMEM51, TMEM86B, TMEM87B, TMPRSS11A, TMSB4X, TMTC1, TMTC4, TMX4, TNFAIP2, TNFRSF10B, TNFRSF19, TNFRSF1B, TNFSF9, TNK2, TNNT3, TNR, TNXB, TOB1, TOM1L2, TONSL, TOP1MT, TOR1AIP2, TP53BP2, TP63, TPI1, TPM4, TPPP2, TRAF2, TRAPPC13, TRAPPC6A, TRAPPC9, TRIM16, TRIM17, TRIM2, TRIM25, TRIM6, TRIM62, TRIM68, TRIP10, TRIP12, TRMT13, TRMU, TRPC5, TRPM3, TRPV3, TRPV6, TSC22D3, TSC22D4, TSFM, TSPAN3, TSPAN5, TST, TSTD1, TTC27, TTC28, TTC9, TTC9C, TTF1, TTI1, TTL, TUB, TUBB4A, TUBB8B, TUBG2, TVP23B, TWF1, TWSG1, TXLNG, TYW1, UBALD2, UBB, UBE2D4, UBE2H, UBE2J1, UBE2L3, UBE2M, UBE2V2, UBFD1, UBN2, UBR4, UBTD1, UBXN2A, UFL1, UGP2, UHRF1, UNC5A, UNC5B, UNC93B1, URB1, URGCP, USP12, USP13, USP20, USP35, USP39, USP49, UTP18, VAMP2, VAMP4, VAMP5, VAPA, VASH2, VDAC3, VIPR1, VN1R5, VOPP1, VPS35L, VSIG10L, VSNL1, VSTM2L, VWA3A, WASF1, WBP11, WDR19, WDR27, WDR35, WDR36, WDR7, WIPI2, WWC2, WWP2, WWTR1, XBP1, XKR4, XRCC5, XRN1, YAE1, YME1L1, ZAN, ZBED11, ZBED5, ZBTB17, ZBTB22, ZBTB24, ZBTB33, ZBTB42, ZC3HAV1, ZCCHC12, ZCCHC7, ZDHHC12, ZDHHC16, ZDHHC9, ZER1, ZFP37, ZHX1, ZKSCAN1, ZMAT3, ZMPSTE24, ZMYM1, ZNF117, ZNF132, ZNF16, ZNF202, ZNF215, ZNF217, ZNF280C, ZNF283, ZNF304, ZNF318, ZNF385A, ZNF385B, ZNF391, ZNF419, ZNF429, ZNF43, ZNF439, ZNF462, ZNF48, ZNF480, ZNF485, ZNF501, ZNF555, ZNF578, ZNF593, ZNF596, ZNF615, ZNF618, ZNF623, ZNF626, ZNF664, ZNF674, ZNF691, ZNF7, ZNF700, ZNF704, ZNF717, ZNF737, ZNF761, ZNF782, ZNF804A, ZNF84, ZNF841, ZNF850, ZNF888, ZNFX1, ZNRF2, ZNRF3, ZXDC
Column: DataSheet2.XLSX-54-ACOX3
Caption: Click here for additional data file

Genes (64): ADM, ANGPT2, AREG, ARRDC3, ATF3, BAG3, C5AR1, CCDC33, CCL19, CDHR4, CH25H, CR1, CRYAB, CX3CR1, CXCL8, DDI2, DEPP1, DHFR, DNAJB1, DNAJB4, DYDC2, EMP1, FCGR3B, FOS, FOSL1, GADD45B, GADD45G, HILPDA, HMOX1, HOXC10, HSPA1A, HSPA1B, HSPA6, HSPB1, HSPH1, IER5, JUN, LRRC71, LTF, MAFF, NFIL3, NPAS4, NPIPA8, NPIPB15, PLIN2, POU4F1, PPP1R15A, PTGS2, RGS1, RGS16, RPL17-C18orf32, RPS10-NUDT3, RRAD, SERPINH1, SIK1, SLC14A1, SLC38A5, SOCS3, SPAG6, STC1, THBS1, TIPARP, TMIE, ZC3H12A
Column: DataSheet2.XLSX-55-ACTRT3
Caption: Click here for additional data file

Genes (170): ACTRT3, ADA, ADAMTS9, ADGRE2, ADRA2B, ANGPT2, ANGPTL4, ANKRD37, ARC, ARID5A, ATF3, AZGP1, BACE2, BAG3, BCL2A1, C11orf96, C1orf162, C4orf54, C5AR1, C5AR2, CALCA, CCL3, CCL4, CCL4L2, CD300A, CD300C, CEBPB, CKS2, CNTN1, CSRNP1, CST7, CXCL16, DDIT3, DDIT4, DDX39A, DEPP1, DNAJB1, DUSP2, DYRK3, EFNA1, EGR1, EGR2, EGR4, EIF4A3, EIF4EBP1, ERF, F2RL3, FAM217B, FERMT3, FOSB, FPR1, FXYD3, GADD45B, GADD45G, GLA, GPR84, H1-2, H2AC19, H2AC8, H2BC18, H2BC21, H2BC5, H2BC8, H3C10, H4C5, HILPDA, HOMER1, HSPA1A, HSPA1B, HSPA6, HSPB1, HSPE1, ICOSLG, IER3, IER5, IFI30, IFITM2, IGFLR1, IL1B, IL1RN, IL4I1, IP6K3, ISG20, JUN, JUNB, JUND, KCTD11, KIF19, KIFC1, LDLR, LILRB3, LMNA, LYPLA1, MAFF, MAPKAPK2, MMP19, MXD1, MYO1G, NFIL3, NFKB2, NFKBIA, NFKBID, NGFR, NPAS4, NR4A1, NR4A2, NXT1, OLR1, OSTN, PCDHA5, PCDHB2, PER1, PGAM2, PLAUR, PLEKHF1, PLIN2, PNP, POLR1H, PPP1R15A, PTPN6, RAB20, RELT, RGS16, RGS2, RHBDF2, RNF122, ROM1, RPL36AL, RPS6KA1, RRAD, S100A11, S100A8, S100A9, SAT1, SBNO2, SCAI, SERPINA1, SERPINE1, SERPINH1, SFN, SIPA1, SLC11A1, SLC16A3, SLC16A7, SLC2A13, SLC2A5, SLC39A10, SNAI1, SPP1, STX11, STXBP2, TCIRG1, TENT5C, TGFB1, THEMIS2, TMBIM1, TMIGD3, TNFAIP6, TNFRSF12A, TNFRSF1B, TNFSF9, TNIP2, TREML1, TRIP10, TYMP, UBC, ZACN, ZC3H12A, ZHX1-C8orf76, ZNF331
Column: DataSheet2.XLSX-56-ABRA
Caption: Click here for additional data file

Paper: PMC8554124 (part 12 of 20)
